Paper: PMC10063309 (part 1 of 2)
Gene lists read by software from the paper's tables and supplementary files (Rummagene). Names were converted to human gene symbols, whatever the organism studied; row order is not kept.

Column: medi-102-e33384-s004.xlsx-Table_S4-drug
Genes (634): AAK1, ABAT, ABCB11, ABCC5, ABCC9, ACACB, ACP1, ACP3, ACVR2B, ADAM10, ADAMTS4, ADAMTS5, ADCY1, ADCY5, ADH5, ADK, ADORA1, ADORA2B, ADORA3, ADRA1B, ADRA1D, ADRA2A, ADRA2C, ADRB3, AGL, AGPAT2, AKR1A1, AKR1B1, ALOX12, ALPG, ALPL, AMPD2, AMPD3, ASAH1, ASIC3, ATP12A, ATP6V1B1, AVPR1A, AVPR2, BACE1, BACE2, BAZ2A, BAZ2B, BCAT2, BCL2A1, BLK, BMP1, BRD2, BRD3, BRD4, BRPF1, C1R, C5AR1, CA1, CA13, CA14, CA2, CA5B, CACNA1G, CACNA1H, CACNA2D1, CALM1, CAMK2A, CAMK2D, CAMK2G, CAPN1, CAPN2, CASK, CASP6, CBFB, CBR1, CBX4, CBX7, CCNB3, CCNC, CCND2, CCNT1, CCR1, CCR2, CCR8, CCR9, CD81, CDC25B, CDC42BPA, CDC42BPB, CDK13, CDK7, CDK8, CDK9, CDKL3, CDKL5, CECR2, CES1, CES2, CETP, CHRM3, CHRM4, CHRM5, CHRNB1, CHRNB3, CHRNE, CILK1, CISD1, CLK1, CLK2, CLK3, CLK4, CNOT7, CNR2, COQ8B, COXFA4, CPA1, CPB1, CPT1A, CPT1B, CPT2, CSK, CSNK1A1, CSNK1D, CSNK1G1, CSNK1G2, CSNK2A1, CSNK2A2, CTRB1, CTSC, CTSF, CTSG, CTSH, CTSK, CTSS, CYP11B2, CYP17A1, CYP2J2, CYP51A1, CYSLTR1, DAGLA, DAGLB, DAPK2, DAPK3, DBF4, DCTPP1, DGAT1, DHCR7, DHODH, DNM1, DNPEP, DPP7, DPP8, DRD1, DRD2, DRD3, DRD4, DRD5, DSTYK, DUSP3, DUT, DYRK1A, DYRK1B, DYRK3, EBP, ECE1, EIF2AK3, EIF4A1, ELOVL6, ENGASE, ENPP2, EPHB3, EPHX2, EPRS1, ERAP2, ESRRG, F10, F2R, F8, F9, FABP1, FABP3, FABP5, FADS1, FARS2, FBP1, FDFT1, FDPS, FES, FFAR1, FKBP1A, FKBP5, FNTA, FPR1, FRK, FUCA1, FUCA2, FUT7, FYN, GAA, GABRA1, GABRA2, GABRB3, GAK, GALR1, GANAB, GANC, GBA2, GCK, GHSR, GIPR, GLA, GLO1, GLRA1, GLUL, GPBAR1, GPR119, GPR139, GPR39, GPR4, GPR55, GPR84, GPR88, GRIA2, GRIK1, GRIK3, GRIN2A, GRIN2B, GRK2, GRK3, GRK7, GRM1, GRM2, GRM3, GRM5, GRM6, GRM8, GSK3A, GSTA1, GYS1, H1-0, HAO2, HCAR2, HCK, HCRTR1, HCRTR2, HDAC10, HDAC11, HDAC3, HDAC4, HDAC5, HDAC7, HDAC8, HIPK4, HLA-DRB3, HLCS, HMGCR, HPD, HRH1, HRH2, HRH4, HSD11B1, HSD11B2, HSD17B14, HSD17B2, HSD17B3, HSD17B7, HSP90AB1, HSP90B1, HTR1A, HTR1B, HTR2A, HTR2B, HTR4, HTR5A, HTR6, HTR7, HTT, HUNK, ICMT, IGFBP5, IGFBP6, IKBKE, IL6ST, IMPDH1, INCENP, IRAK4, ITGAL, ITGB7, ITK, KAT2A, KCNA1, KCNA3, KCND3, KCNE1, KCNH2, KCNJ1, KCNJ11, KCNJ5, KCNN1, KCNN2, KCNN3, KDM1A, KDM2B, KDM4A, KDM4D, KDM4E, KDM5A, KDM5B, KDM5C, KDM6B, KLK1, KLK2, KLKB1, KMO, KYNU, L3MBTL1, L3MBTL3, LAP3, LGALS7, LGALS8, LIG1, LIMK1, LIMK2, LIPC, LIPE, LIPG, LNPEP, LPAR3, LPAR4, LPAR5, LPAR6, LSS, LTA4H, LTB4R, LYPLA1, LYPLA2, MAK, MAN2B1, MANBA, MAOA, MAOB, MAP2, MAP2K5, MAP3K10, MAP3K11, MAP3K12, MAP3K13, MAP3K14, MAP3K19, MAP3K20, MAP3K5, MAP3K6, MAP3K7, MAP3K9, MAPK10, MAPK11, MAPK12, MAPK13, MAPK15, MAPKAPK2, MAPT, MARK1, MARK2, MARK3, MC1R, MDH2, ME1, MECP2, MERTK, MGAM, MKNK1, MKNK2, MLNR, MMP16, MMP25, MMP8, MPEG1, MPG, MPI, MRGPRX1, MT-ND4, MTNR1B, MYLK, NAAA, NADK, NAE1, NAMPT, NEK6, NISCH, NLK, NMT1, NOS1, NOTUM, NPBWR1, NPEPPS, NPFFR1, NPPA, NPY1R, NPY5R, NQO2, NR1D1, NR1H2, NR1H4, NR4A1, NUAK1, OGA, OGFRL1, OPRL1, OXSR1, OXTR, P2RX3, P2RX7, P2RY1, P4HTM, PABPC1, PAK4, PANK3, PAOX, PARP10, PARP2, PARP3, PBRM1, PCSK7, PDE10A, PDE11A, PDE1A, PDE1B, PDE1C, PDE2A, PDE3B, PDE4A, PDE4B, PDE4C, PDE5A, PDE6C, PDE7A, PDE7B, PDE8A, PDE8B, PDE9A, PDF, PDYN, PEPD, PER2, PFKFB1, PFKFB2, PGA5, PGD, PGGT1B, PGK1, PHKG1, PHKG2, PHOSPHO1, PI4KB, PIK3C2B, PIK3C3, PIM2, PIM3, PIP4K2C, PIP5K1C, PITRM1, PKN1, PLA2G4B, PLA2G5, PLA2G7, PLAA, PLAT, PLD1, PLD2, PLG, PLK3, PNMT, PNP, POLB, POLR1A, PON1, PPARA, PPARD, PPME1, PPOX, PPP1CA, PPP1CC, PPP2R5A, PPP5C, PRCP, PREP, PRF1, PRKACA, PRKACB, PRKCE, PRKCH, PRKCQ, PRKD3, PRKG1, PRMT1, PRMT3, PRMT6, PRMT8, PRP4K, PSEN1, PSEN2, PSMB1, PSMB2, PSMB5, PTAFR, PTGDR, PTGDR2, PTGER1, PTGER2, PTGER3, PTGES2, PTGFR, PTGIR, PTGS1, PTK6, PTP4A3, PTPN1, PTPN2, PTPN6, PTPRA, PTPRF, PTPRS, PYGL, PYGM, QRFPR, RAPGEF4, RBP4, REN, RGS4, RGS8, RIPK1, RIPK2, RNPEP, ROCK2, RORA, RORC, RPA1, RPS6KA2, RPS6KA3, RPS6KA4, RPS6KA5, S1PR5, SAE1, SCARB1, SCN10A, SCN1A, SCN2A, SCN5A, SCN9A, SELL, SENP1, SERPINA6, SETD7, SHBG, SIGMAR1, SIRT2, SLC10A1, SLC10A2, SLC18A2, SLC1A2, SLC1A3, SLC22A12, SLC22A6, SLC27A1, SLC27A4, SLC47A1, SLC5A1, SLC5A4, SLC6A1, SLC6A12, SLC6A2, SLC6A5, SLC6A9, SLC8B1, SLC9A1, SMO, SNRK, SPHK1, SPHK2, SQLE, SRD5A1, SRD5A2, SREBF2, SSTR3, ST3GAL1, ST3GAL3, ST6GAL1, STK17A, STK17B, STK3, STK38, STS, TACR1, TACR2, TACR3, TAS2R31, TBK1, TBXA2R, TBXAS1, TDO2, TDP1, TDP2, TGM2, THRA, THRB, TIE1, TK2, TLR8, TMIGD3, TNIK, TNKS2, TNNI3K, TPSAB1, TRAP1, TRHR, TRPC6, TRPV1, TRPV3, TRPV4, TSPO, TTL, TXK, TYK2, TYR, TYRO3, UGCG, UGT2B7, UPP1, USP13, UTS2R, VRK2, WDR5, XPNPEP1, XPNPEP2, XPO1, YARS1, YES1, ZAP70

Column: medi-102-e33384-s004.xlsx-Table_S4-disease_drug
Genes (552): ABCB1, ABCC1, ABCG2, ABL1, ACE, ACE2, ACHE, ACKR3, ACVRL1, ADA, ADAM17, ADAM9, ADORA2A, ADRA1A, ADRA2B, ADRB1, ADRB2, AGTR1, AGTR2, AHR, AKR1B10, AKR1C1, AKR1C2, AKR1C3, AKR1C4, AKT1, AKT2, AKT3, ALDH1A1, ALDH2, ALDH3A1, ALK, ALOX15, ALOX15B, ALOX5, ALOX5AP, AMY1A, ANPEP, AOC3, APEX1, APP, AR, ARG1, ASF1A, ATAD2, ATM, ATP4B, ATR, AURKA, AURKB, AVPR1B, AXL, BAD, BCHE, BCL2, BCL2L1, BCL2L2, BDKRB1, BDKRB2, BHMT, BIRC2, BIRC3, BMP4, BMX, BRAF, BRDT, BRS3, BTK, CA12, CA3, CA4, CA5A, CA6, CA7, CA9, CACNA1B, CACNA1C, CACNA1I, CACNA2D2, CALCRL, CAMK2B, CAMK4, CASP1, CASP3, CASP7, CASP8, CASR, CCKAR, CCKBR, CCNA2, CCND1, CCND3, CCNE1, CCNE2, CCR3, CCR4, CCR5, CD38, CD74, CDC25A, CDC25C, CDC7, CDK1, CDK2, CDK4, CDK5, CDK6, CEL, CENPE, CFD, CFTR, CHAT, CHEK1, CHEK2, CHRM1, CHRM2, CHRNA3, CHRNA4, CHRNA5, CHRNA7, CHRNB4, CHUK, CMA1, CNR1, COMT, CPA3, CPB2, CREBBP, CRHR1, CSF1R, CSNK1E, CTNNB1, CTSA, CTSB, CTSD, CTSE, CTSL, CTSV, CXCL8, CXCR1, CXCR2, CXCR3, CYP11B1, CYP19A1, CYP1A1, CYP1A2, CYP1B1, CYP24A1, CYP26A1, CYP2A6, CYP2C19, CYP2C9, CYP2D6, CYP3A4, DAO, DAPK1, DHFR, DNASE1L3, DNMT1, DNMT3A, DNMT3B, DPP4, DPP9, DUSP1, DYRK2, EDNRA, EDNRB, EGFR, EGLN1, EGLN2, EGLN3, EIF2AK2, ELANE, EP300, EPHA1, EPHA2, EPHA3, EPHA4, EPHA5, EPHA6, EPHA7, EPHA8, EPHB1, EPHB2, EPHB4, EPHB6, EPHX1, ERBB2, ERBB4, ERCC5, ERN1, ESR1, ESR2, ESRRA, ESRRB, EZH2, EZR, F12, F2, F2RL3, F3, FAAH, FABP4, FAP, FASN, FEN1, FGF1, FGF2, FGFR1, FGFR2, FGFR3, FGFR4, FGR, FLT1, FLT3, FLT4, FOLH1, FOS, FPR2, FUT4, G6PD, GABBR1, GABBR2, GABRA3, GABRA5, GABRG2, GABRR1, GALR2, GALR3, GAPDH, GBA1, GCGR, GCLC, GLB1, GNRHR, GPR35, GRIA1, GRIK2, GRIN1, GRK1, GRK5, GRK6, GRM4, GSK3B, GSR, GSTK1, GSTM2, GSTP1, GUSB, HDAC1, HDAC2, HDAC6, HDAC9, HIF1A, HK1, HK2, HLA-A, HLA-DRB1, HMOX1, HNF4A, HPGD, HPGDS, HPSE, HRAS, HRH3, HSD17B1, HSF1, HSP90AA1, HSPA1A, HSPA5, HSPA8, HTR1D, HTR1E, HTR2C, HTR3A, ICAM1, IDH1, IDO1, IGF1R, IGFBP1, IGFBP2, IGFBP3, IGFBP4, IKBKB, IL1B, IL2, IL6, ILK, IMPDH2, INMT, INSR, IRAK1, ITGA2B, ITGAV, ITGB1, JAK1, JAK2, JAK3, JUN, KAT2B, KCNA5, KCNJ6, KCNK2, KCNK3, KCNK9, KCNMA1, KCNN4, KCNQ2, KDM4B, KDM4C, KDR, KIF11, KISS1R, KIT, LCK, LDHA, LDHB, LDLR, LGALS1, LGALS3, LGALS4, LPAR1, LPAR2, LPL, LRRK2, LYN, MAP2K1, MAP2K2, MAP2K3, MAP2K4, MAP3K15, MAP3K8, MAP4K4, MAPK1, MAPK14, MAPK3, MAPK8, MAPK9, MAST1, MBD2, MC3R, MC4R, MC5R, MCHR1, MCL1, MDM2, MDM4, MELK, MEN1, MET, MGLL, MIF, MME, MMP1, MMP10, MMP12, MMP13, MMP14, MMP2, MMP3, MMP7, MMP9, MOGAT2, MPO, MST1R, MTAP, MTNR1A, MTOR, NAT1, NCOR2, NEK1, NEK2, NFKB1, NLRP3, NMBR, NOS2, NOS3, NOX1, NOX4, NPC1L1, NPFFR2, NQO1, NR1H3, NR1I2, NR1I3, NR3C1, NR3C2, NR5A1, NTRK1, NTRK2, NTRK3, NTSR1, NTSR2, NUDT1, ODC1, OPRD1, OPRK1, OPRM1, P2RY12, PAK1, PAM, PARP1, PCNA, PDE3A, PDE4D, PDGFRA, PDGFRB, PDK1, PDPK1, PFKFB3, PGF, PGR, PHLPP2, PIK3C2G, PIK3CA, PIK3CB, PIK3CD, PIK3CG, PIK3R1, PIM1, PIN1, PKM, PLA2G10, PLA2G1B, PLA2G2A, PLA2G2C, PLA2G4A, PLAU, PLAUR, PLEC, PLK1, PLK2, PLK4, PPARG, PPIA, PPP2CA, PRKAA1, PRKAA2, PRKAB1, PRKCA, PRKCB, PRKCD, PRKCG, PRKCI, PRKCZ, PRKD1, PRKD2, PRKDC, PRNP, PRSS1, PRTN3, PTGER4, PTGES, PTGS2, PTK2, PTK2B, PTPN11, PTPRC, PTPRG, QPCT, RAD51, RAF1, RELA, RET, ROCK1, ROS1, RPS6KA1, RPS6KA6, RPS6KB1, RRM1, RXRA, S1PR1, S1PR3, SBK1, SCD, SCN4A, SELE, SELP, SERPINE1, SGK1, SHH, SI, SIRT1, SLC15A1, SLC16A1, SLC16A3, SLC18A3, SLC28A2, SLC29A1, SLC2A1, SLC5A2, SLC5A7, SLC6A11, SLC6A13, SLC6A3, SLC6A4, SLK, SMARCA4, SNCA, SOAT1, SOAT2, SRC, SSTR2, STAT1, STAT3, STAT6, STK33, STK36, STK39, SYK, TAAR1, TAOK2, TEK, TERT, TGFBR1, TGFBR2, TK1, TKT, TLR4, TLR7, TLR9, TNF, TNFRSF1A, TNK2, TNKS, TNNC1, TOP1, TOP2A, TP53, TRPA1, TRPC3, TRPM6, TRPM8, TTK, TTR, TUBB1, TUBB3, TYMP, TYMS, USP10, VCAM1, VCP, VDR, VEGFA, VHL, WEE1, WNT3, WNT3A, XBP1, XDH, XIAP, YWHAG

Column: medi-102-e33384-s003.xlsx-targets-disgenet
Genes (2103): ABCA1, ABCA3, ABCB1, ABCC1, ABCC11, ABCC3, ABCE1, ABCF1, ABCG1, ABCG2, ABHD11, ABL1, ABL2, ACAT2, ACE2, ACIN1, ACKR3, ACLY, ACOT11, ACOT13, ACP5, ACSL4, ACTA2, ACTB, ACTN4, ACTR10, ACTR2, ACTR3B, ACTR3C, ACVR1B, ADA, ADAM12, ADAM17, ADAM28, ADAM9, ADAMTS7, ADAR, ADARB1, ADGRA2, ADGRG1, ADGRG6, ADH1C, ADIPOQ, ADORA2A, ADRA1A, ADRA2B, ADRB1, ADRB2, ADSS1, AFF4, AGER, AGMAT, AGO2, AGR2, AGRN, AGT, AGTR1, AHCY, AHNAK, AHR, AHSA1, AICDA, AIM2, AIMP2, AK1, AK2, AK4, AK5, AKR1B10, AKR1C2, AKT1, AKT1S1, AKT2, ALB, ALCAM, ALDH18A1, ALDH1A1, ALDH1A3, ALDH2, ALDH3A1, ALDOA, ALK, ALKBH3, ALKBH5, ALOX12B, ALOX15B, ALOX5, ALOX5AP, AMOT, AMY1A, AMY1B, AMY1C, ANAPC11, ANG, ANGPT1, ANKRD40CL, ANLN, ANP32A, ANTXR2, ANXA1, ANXA5, ANXA6, APAF1, APC, APC2, APEX1, APLN, APOA1, APOBEC3B, APOE, APOM, APP, APPBP2, APRT, AQP1, AQP3, AQP4, AQP5, AR, ARAF, AREG, ARG1, ARHGAP24, ARHGAP35, ARHGDIA, ARHGEF2, ARHGEF5, ARHGEF7, ARID1A, ARID1B, ARIH1, ARL14, ARMC8, ARMH1, ARR3, ARRB1, ARRB2, ASAP3, ASCL1, ASF1A, ASPH, ASPM, ASXL3, ATAD2, ATAD3A, ATAD3B, ATF4, ATF6, ATG16L2, ATG3, ATG5, ATM, ATMIN, ATN1, ATOH8, ATP2C1, ATP5F1D, ATP5PD, ATR, ATXN1, ATXN2, AURKA, AURKB, AURKC, AXL, AZGP1, AZIN2, B2M, B4GALT1, BABAM1, BAG1, BAG3, BAP1, BATF2, BAX, BAZ1A, BCHE, BCL11A, BCL2, BCL2L11, BCL2L2, BCL7B, BDKRB1, BDKRB2, BDNF, BECN1, BEX1, BEX4, BEX5, BGN, BHLHE40, BHLHE41, BIK, BIRC5, BLACAT1, BMAL2, BMI1, BMP2, BMP4, BMX, BOK, BPI, BPIFB1, BPTF, BPY2, BPY2B, BPY2C, BRAF, BRCA1, BRCA2, BRD7, BRMS1, BRMS1L, BRS3, BSG, BTG3, BTNL2, BZW1, BZW2, C18orf54, C1D, C2, C5orf34, CA11, CA12, CA8, CA9, CABLES1, CACNA1C, CADM1, CALB2, CALR, CALU, CAMK1D, CAMK4, CANX, CAPG, CAPN8, CAPS, CASP1, CASP14, CASP3, CASP8, CASP9, CASR, CAST, CASTOR1, CAT, CAV1, CAVIN2, CAVIN3, CBLC, CBLL2, CBX3, CCAR2, CCDC6, CCDC66, CCDC8, CCK, CCL1, CCL18, CCL19, CCL2, CCL20, CCL21, CCL28, CCL4, CCL4L1, CCL4L2, CCL5, CCN2, CCNA2, CCNB1, CCND1, CCNL2, CCR3, CCR4, CCR5, CCR6, CCR7, CCRL2, CCT2, CCT4, CCT5, CD151, CD200, CD24, CD247, CD274, CD276, CD28, CD34, CD38, CD40LG, CD44, CD46, CD68, CD69, CD74, CD80, CD82, CD9, CDC20, CDC25A, CDC25C, CDC7, CDCA2, CDCA7, CDCP1, CDH1, CDH2, CDH23, CDH3, CDK1, CDK10, CDK12, CDK2, CDK2AP2, CDK4, CDK5, CDK5R1, CDK6, CDKN1A, CDKN1B, CDKN2A, CDKN2B, CDKN3, CDX2, CEACAM21, CEACAM3, CEACAM5, CEACAM6, CEACAM7, CEBPA, CEBPB, CENPA, CENPE, CENPU, CEP55, CEP72, CFB, CFDP1, CFH, CFHR1, CFI, CFL1, CFLAR, CFTR, CHD1L, CHD4, CHEK1, CHEK2, CHL1, CHPF, CHPT1, CHRNA3, CHRNA4, CHRNA5, CHRNA7, CHRNB4, CHUK, CIB1, CIDEC, CIMIP1, CIP2A, CISD2, CISH, CKAP2L, CKAP4, CLCA2, CLCF1, CLCN3, CLDN10, CLDN15, CLDN18, CLDN2, CLDN3, CLDN4, CLDN5, CLDN6, CLDN7, CLEC10A, CLEC14A, CLIC4, CLPTM1L, CLSTN1, CLU, CMA1, CMTR2, CNOT12, CNR1, CNTFR, CNTN1, COL10A1, COL11A1, COL18A1, COL1A1, COL1A2, COL3A1, COL4A5, COL5A1, COMMD3-BMI1, COPB2, COPS5, COPS6, COX5A, COX7A1, COX8A, CP, CPA3, CPEB1, CPM, CPOX, CPS1, CPSF3, CPSF4, CRABP2, CREB1, CREBBP, CRIM1, CRISP2, CRK, CRKL, CRLS1, CRMP1, CRYGD, CSF1R, CSNK1E, CSRP3, CST1, CST6, CTAG1A, CTAG1B, CTBP1, CTC1, CTHRC1, CTLA4, CTNNB1, CTNNBIP1, CTNND1, CTNND2, CTSA, CTSD, CTSE, CTSL, CTTN, CUEDC2, CUL3, CUL4B, CUX1, CXADR, CXCL10, CXCL12, CXCL13, CXCL14, CXCL17, CXCL5, CXCL8, CXCR2, CXCR4, CXCR6, CYGB, CYLD, CYP19A1, CYP1A1, CYP1A2, CYP1B1, CYP21A2, CYP24A1, CYP2A13, CYP2A6, CYP2B6, CYP2E1, CYP3A4, CYP3A5, DAB2, DACH1, DAP, DAPK1, DCAF4, DCBLD1, DCK, DCN, DCTN4, DCTN6, DDAH1, DDB1, DDIT4, DDR1, DDR2, DDX53, DDX59, DECR1, DEDD, DEPDC1, DEPTOR, DGKA, DGUOK, DHDDS, DHFR, DHX15, DHX9, DIAPH3, DICER1, DIO3, DIP2A, DKK1, DKK2, DKK3, DKK4, DLC1, DLD, DLK1, DLL1, DLL3, DMBX1, DNAI7, DNAJB4, DNER, DNM1L, DNMT1, DNMT3A, DNMT3B, DOCK4, DOK2, DOT1L, DPP4, DPYD, DRG1, DROSHA, DSG3, DTL, DUSP4, DUSP6, DYRK2, E2F1, E2F3, E2F4, E2F7, EAF2, EBNA1BP2, ECRG4, ECT2, EDAR, EDIL3, EDN3, EDNRA, EDNRB, EED, EEF1A2, EEF2K, EFHD2, EFNA1, EFNB2, EGF, EGFL6, EGFR, EGLN1, EGLN2, EGR1, EIF2AK1, EIF2AK2, EIF2B1, EIF2B4, EIF2B5, EIF3A, EIF3E, EIF3F, EIF4E, EIF4EBP1, EIF4G2, EIF4H, EIF5, EIF5A, EIF5AL1, ELANE, ELAVL2, ELF3, ELK1, EMD, EMILIN2, EML4, EMX2, ENKUR, ENO1, ENO2, EP300, EPAS1, EPB41L3, EPB41L4B, EPCAM, EPHA1, EPHA2, EPHA3, EPHA4, EPHA5, EPHA8, EPHB1, EPHB2, EPHB6, EPOR, EPX, ERBB2, ERBB3, ERBB4, ERCC1, ERCC2, EREG, ERGIC3, ERICH6B, ERN1, ERP29, ERP44, ERRFI1, ERVW-1, ESPL1, ESR1, ESR2, ESRP1, ESRRA, ESRRB, ESYT2, ETS1, ETS2, ETV4, ETV5, EYA2, EYA4, EZH2, EZR, F11R, F2RL1, F2RL3, F3, FA2H, FAAH, FABP4, FAIM2, FAM111B, FAM13A, FAM20C, FAM227B, FAM53B, FANCC, FAS, FASN, FASTK, FBL, FBLN2, FBXL7, FBXO22, FBXW11, FBXW7, FCER1G, FEN1, FER, FERMT1, FERMT2, FGA, FGF2, FGF22, FGF4, FGF7, FGF9, FGFR1, FGFR2, FGFR3, FGFR4, FGL1, FHIT, FHL1, FKBP11, FLNA, FLOT1, FLOT2, FLT1, FLT3, FLT4, FMR1NB, FN1, FNDC3B, FOLH1, FOLR1, FOLR2, FOS, FOSB, FOSL1, FOXA1, FOXA2, FOXC1, FOXD3, FOXM1, FOXO1, FOXO3, FOXP1, FOXP3, FOXP4, FPGS, FRY, FRZB, FSBP, FSD1, FSD1L, FST, FSTL1, FUS, FUT1, FUT2, FUT3, FUT4, G6PD, GABBR1, GABBR2, GABPA, GABRA3, GAD1, GADD45A, GADD45B, GADL1, GALK2, GALNT14, GALNT3, GALNT6, GAPDH, GAR1, GART, GAS6, GASK1B, GATA1, GATA2, GATA3, GATA4, GATA6, GATM, GBE1, GBP1, GBX2, GCC2, GCLC, GDE1, GDF15, GDF2, GEM, GEMIN4, GGA2, GGPS1, GHR, GINS2, GINS4, GIP, GIPC2, GJA1, GJB1, GJB2, GJB6, GK5, GKN1, GKN2, GLB1, GLI1, GLI2, GLIPR1, GLRX, GLS, GMDS, GNAS, GNG11, GNPNAT1, GOLM1, GOPC, GORASP1, GORASP2, GOT1, GPC1, GPC3, GPC5, GPHN, GPI, GPR158, GPR180, GPR42, GPRC5A, GPX2, GPX4, GRAP2, GRB2, GREM1, GRK6, GRP, GRWD1, GSK3B, GSN, GSR, GSTK1, GSTM1, GSTM2, GSTM4, GSTP1, GSTT1, GUCY2F, GUK1, GUSB, GZMB, H1-10, H2BC4, HAVCR2, HBE1, HDAC1, HDAC2, HDAC6, HDAC9, HDGF, HEATR6, HELLS, HES7, HGF, HHLA2, HIC1, HIF1A, HIF1AN, HIP1, HK1, HK2, HLA-A, HLA-B, HLA-DQA1, HLA-DQA2, HLA-DQB1, HMGA1, HMGA2, HMGB1, HMGB2, HMGB3, HMMR, HMOX1, HNF1B, HNF4A, HNRNPA1, HNRNPD, HNRNPK, HOPX, HORMAD1, HOXA10, HOXA11, HOXA13, HOXA3, HOXA4, HOXA5, HOXA9, HOXB13, HOXB2, HOXB3, HOXB4, HOXB7, HOXB9, HOXC10, HOXC13, HP, HPGDS, HPRT1, HPSE, HRAS, HS6ST2, HSD17B10, HSP90AA1, HSPA14, HSPA1A, HSPA1B, HSPA4, HSPA5, HSPA8, HSPB1, HSPB2, HSPB3, HSPD1, HTATIP2, HTRA1, HUWE1, HYCC1, HYKK, ICAM1, ICOS, ID1, ID3, ID4, IDH1, IDH3A, IDO1, IFI27, IFIT2, IFITM1, IFITM3, IFNA2, IFNAR1, IFNG, IGBP1, IGF1, IGF1R, IGF2, IGF2BP1, IGF2BP3, IGF2R, IGFBP2, IGFBP3, IGFBP4, IGFBP7, IKBKB, IL10, IL11, IL12RB2, IL17A, IL17B, IL17C, IL17D, IL17F, IL1B, IL1R2, IL2, IL22, IL23R, IL24, IL25, IL2RA, IL32, IL33, IL37, IL38, IL4, IL6, IL7, IL7R, IL9, IMMT, IMP3, IMPDH2, INF2, ING4, INHBA, INSL4, INSR, INSRR, INSYN2B, IPO4, IPO5, IQANK1, IQGAP1, IQSEC1, IRAG2, IRAK1, IRAK2, IREB2, IRF1, IRF3, IRF4, IRF6, IRF8, IRS1, IRX5, ISG20, ISYNA1, ITGA11, ITGA6, ITGA8, ITGB1, ITGB2, ITIH5, ITPKA, ITPRIPL1, JAG2, JAK1, JAK2, JMJD6, JUN, JUNB, JUND, KAT2B, KCNH1, KCNJ4, KCNK15, KCNK3, KCNMA1, KCNQ1, KDM3A, KDM4B, KDR, KEAP1, KHDRBS1, KHDRBS2, KIAA1217, KIDINS220, KIF13A, KIF14, KIF15, KIF16B, KIF18A, KIF18B, KIF20A, KIF23, KIF2A, KIF2C, KIF4A, KIF5B, KIT, KITLG, KLF10, KLF15, KLF17, KLF4, KLF5, KLF6, KLF8, KLK13, KLK3, KLK5, KMT2D, KNG1, KPNA2, KPNB1, KRAS, KRT16, KRT17, KRT19, KRT20, KRT5, KRT6A, KRT6B, KRT7, KRT8, KRTAP8-1, KSR2, LAD1, LAMA1, LAMA2, LAMA3, LAMC2, LAMP3, LAMTOR2, LANCL1, LAPTM4B, LAT, LATS1, LATS2, LAYN, LCK, LCN2, LDB2, LDHA, LDHB, LDHC, LDLR, LDOC1, LEPR, LGALS1, LGALS3, LGALS4, LGR6, LHX3, LHX6, LIFR, LILRB1, LIMD1, LIN28B, LIPH, LMNA, LMNB1, LMNB2, LMO3, LMTK1, LORICRIN, LOX, LOXL1, LOXL2, LPA, LPAR1, LPAR2, LPCAT1, LPIN1, LPL, LPP, LRP1, LRP12, LRP1B, LRPPRC, LRRK2, LSAMP, LTA, LUM, LXN, LYN, LYNX1, LYPD5, MACC1, MAD2L1, MAFG, MAGEA2, MALT1, MAP1LC3A, MAP2K1, MAP2K3, MAP2K4, MAP2K7, MAP3K15, MAP3K2, MAP3K3, MAP3K8, MAP4, MAP4K4, MAPK1, MAPK14, MAPK3, MAPK4, MAPK8, MAPK9, MARCHF9, MARCKSL1, MARVELD3, MB, MBD2, MBTPS1, MCAT, MCL1, MCM10, MCM2, MCM4, MCM5, MCM8, MCTS1, MDK, MDM2, MDM4, MED1, MED19, MEGF8, MELTF, MEN1, MEST, MET, METTL3, MFAP1, MFF, MFN2, MFSD2A, MGLL, MGMT, MGST1, MIA, MIB1, MICA, MID1, MIGA1, MIIP, MINDY4, MIP, MKI67, MLH1, MME, MMP1, MMP10, MMP11, MMP12, MMP13, MMP14, MMP15, MMP2, MMP7, MMP9, MMRN1, MMUT, MOCS2, MOK, MORF4L1, MORF4L2, MOS, MPC1, MPO, MPZL2, MPZL3, MRC1, MRE11, MRM2, MRPL12, MRPL28, MRPL41, MRPS5, MRTFB, MS4A1, MSC, MSH2, MSH3, MSH5, MSH6, MSI2, MSLN, MSN, MSR1, MST1, MT-CO2, MT-ND5, MT-ND6, MT1G, MTA1, MTAP, MTBP, MTDH, MTERF1, MTHFR, MTO1, MTOR, MTSS1, MTTP, MTX1, MUC1, MUC16, MUC21, MUC4, MUC5AC, MUC5B, MUC6, MUCL3, MUL1, MUTYH, MVP, MX2, MYBL2, MYBPH, MYC, MYD88, MYDGF, MYH14, MYLK2, MYO18B, MYOD1, NAA10, NAF1, NANOG, NAPRT, NAPSA, NAT2, NBEAL2, NBN, NCAM1, NCAPG, NCAPG2, NCBP1, NCOA3, NCOR1, NCOR2, NDRG1, NDUFA13, NDUFC2, NECTIN3, NECTIN4, NEDD4, NEDD8, NEDD9, NEK1, NEK10, NEK2, NELL2, NEO1, NES, NEUROD1, NF1, NF2, NFATC2, NFE2L2, NFIL3, NFIX, NFS1, NKX2-1, NLRP1, NLRP3, NME1, NMI, NMU, NNAT, NOLC1, NOP56, NOP58, NOS2, NOS3, NOTCH1, NOTCH2, NOTCH3, NOTCH4, NOX1, NOX4, NPM1, NPM3, NQO1, NR0B1, NR1H3, NR1I2, NR1I3, NR2F6, NR3C1, NR3C2, NRAS, NRG1, NRP2, NSD1, NSUN3, NTRK1, NTRK2, NTRK3, NTS, NTSR1, NUCLEOLIN, NUDT1, NUDT21, NUP210, NUP58, NXT1, OCA2, OCIAD2, OCLN, ODC1, OGG1, OIP5, OLA1, OLFM4, OLR1, OPCML, OPN1LW, OPN3, ORAI3, ORM1, OSM, OSMR, OSR1, OTUD3, OTUD7B, OTX2, OVOL2, P2RY12, P2RY14, P2RY6, PABPC4, PACC1, PAEP, PAFAH1B1, PAG1, PAIP1, PAK1, PAK5, PAM, PAPSS1, PAQR7, PARG, PARK7, PARP1, PAWR, PAX6, PBK, PCBD1, PCBP4, PCDH7, PCDHGB6, PCNA, PCNP, PCNT, PCSK9, PCYT1B, PDC, PDCD1, PDCD1LG2, PDCD2, PDCD5, PDCD6, PDE3A, PDE4D, PDGFRB, PDK1, PDK2, PDK4, PDPN, PDZK1IP1, PEBP1, PEBP4, PECAM1, PEDS1, PEDS1-UBE2V1, PELI1, PERP, PFKFB3, PFN1, PGR, PGRMC1, PHF5A, PHGDH, PHLDA2, PHLPP1, PHLPP2, PIAS1, PIGN, PIK3CA, PIK3CB, PIK3CD, PIK3CG, PIK3R3, PIM1, PIN1, PINK1, PIP, PITX1, PITX2, PIWIL1, PKD2, PKM, PKNOX1, PKP2, PKP3, PLA2G10, PLA2G1B, PLA2G2A, PLAC8, PLAGL2, PLAUR, PLB1, PLEC, PLEK2, PLIN2, PLK1, PLK2, PLK4, PLOD2, PLPP4, PLS1, PMEPA1, PMM2, PODXL, POLDIP2, POLE2, POLQ, POLR1D, POLR1H, POSTN, POTEF, POU2AF1, POU2F2, POU3F2, POU5F1, POU5F1B, PPA1, PPAN, PPARG, PPARGC1A, PPIA, PPM1D, PPP1R17, PPP1R18, PPP1R2C, PPP1R8, PPP2CA, PPP2R1A, PPP3CA, PRAME, PRC1, PRDM1, PRDM16, PRDM2, PRDX1, PRDX3, PRDX4, PRKAA1, PRKAA2, PRKAB1, PRKAR1A, PRKCA, PRKCD, PRKCI, PRKCZ, PRKD1, PRKD2, PRKDC, PRKN, PRL, PRMT5, PRNP, PROM1, PRPF19, PRPF31, PRR13, PRSS3, PRSS55, PRTN3, PSAT1, PSD, PSG2, PSKH2, PSMA7, PSMD2, PSMD7, PSMD9, PTEN, PTGES3, PTGS2, PTHLH, PTK2, PTK2B, PTK7, PTN, PTOV1, PTPA, PTPN11, PTPN13, PTPRB, PTPRC, PTPRG, PTPRH, PTPRT, PTPRU, PTRH2, PTTG1, PVR, PXN, PYCR1, QKI, RAB27B, RAB31, RAB3GAP1, RAB5A, RABEPK, RABGEF1, RAC1, RAC3, RAD51, RAD51B, RAD52, RAD54B, RAD9A, RAF1, RALBP1, RALY, RANGRF, RAP1A, RASA1, RASGRF1, RASSF1, RASSF3, RASSF8, RBBP8, RBL2, RBM10, RBM3, RBM47, RBM5, RBMY1A1, RBMY1D, RCC2, RCCD1, RCL1, RCVRN, RDM1, RDX, RECK, REG1A, REG1B, REG4, RELA, RELB, RET, RETN, REXO2, RFC3, RFC4, RGMB, RGN, RGS11, RGS17, RHOA, RHOB, RHOJ, RICTOR, RIN1, RIPK3, RIPK4, RIT1, RMC1, RMDN1, RMDN2, RMDN3, RNF19A, RNF39, RNF43, RNLS, ROBO1, ROCK1, ROR1, ROS1, RPE65, RPL10A, RPL13A, RPL17, RPL17-C18orf32, RPL19, RPL27A, RPL36A, RPP14, RPS15A, RPS19, RPS6, RPS6KA1, RPS6KA6, RPS6KB1, RPS6KC1, RPSA, RRAD, RRAS, RREB1, RRM1, RRM2, RRS1, RSPO1, RSPO2, RSPO3, RTKN, RTN4R, RUFY3, RUNX1, RUNX2, RUNX3, RUVBL1, S100A1, S100A11, S100A14, S100A16, S100A2, S100A4, S100A7, S100A7A, S100A8, S100A9, S100B, S100P, S1PR1, S1PR3, SACK1A, SACK1B, SAMD12, SAMD14, SAMHD1, SASS6, SATB1, SCD, SCGB1A1, SCGB2A2, SCGB3A2, SCO2, SCT, SCYL2, SDC2, SDCBP, SEC31A, SELENBP1, SELENOP, SELP, SEMA4B, SEMA5A, SEMA7A, SEPHS2, SERINC2, SERPINA1, SERPINB2, SERPINB3, SERPINB4, SERPINE1, SESN2, SET, SETD2, SETX, SF3B6, SFN, SFRP1, SFTA2, SFTPA1, SFTPA2, SFTPB, SFTPC, SFTPD, SFXN1, SGK1, SGK2, SGSM3, SGTA, SH2B1, SH2B3, SH3BGRL3, SH3BP4, SH3GLB1, SH3PXD2A, SH3RF1, SHISA3, SHMT1, SIAH2, SIK1, SIM1, SIPA1L3, SIRT1, SIRT3, SIRT6, SIVA1, SIX1, SIX2, SIX3, SIX4, SIX6, SKI, SKP1, SKP2, SLC11A1, SLC12A1, SLC12A2, SLC12A3, SLC12A5, SLC12A9, SLC15A2, SLC16A1, SLC16A3, SLC16A4, SLC19A1, SLC1A5, SLC25A16, SLC25A3, SLC2A1, SLC2A10, SLC2A3, SLC2A5, SLC34A2, SLC35A4, SLC38A1, SLC3A2, SLC44A1, SLC4A4, SLC4A7, SLC52A1, SLC5A2, SLC5A5, SLC5A7, SLC5A8, SLC7A11, SLC7A5, SLCO6A1, SLIT2, SLIT3, SLK, SLN, SLURP1, SMAD2, SMAD3, SMAD4, SMAD5, SMAD6, SMARCA1, SMARCA2, SMARCA4, SMARCC1, SMARCD1, SMUG1, SMYD3, SNAI1, SNAI2, SNCA, SND1, SNRPG, SNTG1, SOAT1, SOAT2, SOCS2, SOCS3, SOD1, SOD2, SOS1, SOX10, SOX18, SOX2, SOX21, SOX30, SOX4, SOX5, SOX6, SOX7, SOX9, SP1, SPAG4, SPAG5, SPANXA1, SPANXA2, SPANXC, SPARC, SPATA2, SPC25, SPDEF, SPG7, SPINK1, SPOCK1, SPOP, SPP1, SPRR1B, SPRY4, SPTBN1, SPZ1, SQSTM1, SRC, SRCIN1, SRF, SRGN, SRM, SRPK1, SRPK2, SRR, SRSF1, SRSF2, SSTR4, ST18, STARD7, STAT1, STAT2, STAT3, STAT5A, STAT5B, STAT6, STC1, STIP1, STK11, STK24, STK33, STK39, STMN1, STPG4, STRAP, STRBP, STXBP6, SUB1, SUCLG2, SULF1, SULF2, SUMO1, SUN1, SUPT20H, SUPT7L, SUV39H2, SYBU, SYK, SYNGR2, SYT1, SYT13, TACC3, TACSTD2, TAF1L, TAF8, TAGLN, TAGLN2, TAOK1, TAOK2, TAOK3, TAS2R13, TBC1D9, TBX2, TBX21, TBX5, TCF19, TCF21, TCF4, TCHP, TDRD9, TEAD4, TEKT5, TENM1, TERF2IP, TERT, TESC, TET1, TF, TFAM, TFAP2A, TFAP2B, TFAP2C, TFDP1, TFDP2, TFEB, TFF1, TFF3, TFRC, TG, TGFA, TGFB1, TGFBI, TGFBR2, THAP7, THBD, THBS1, THBS2, THY1, TIAM1, TICAM2, TIGAR, TIMM10, TIMM8A, TIMP1, TIMP2, TJP1, TK1, TLE1, TLE5, TLR4, TLR7, TLR9, TM4SF4, TM7SF2, TMC5, TMED10, TMED7, TMED7-TICAM2, TMEM106B, TMOD1, TMPRSS4, TNF, TNFRSF10B, TNFRSF17, TNFRSF1A, TNFRSF6B, TNFSF10, TNFSF13, TNIP2, TNK1, TNK2, TNKS, TNMD, TNS4, TNXB, TOMM40, TOP2A, TOP2B, TOP3A, TOX3, TP53, TP53BP1, TP53I3, TP63, TP73, TPI1, TPM3, TPO, TPT1, TPX2, TRAF2, TRAF3IP3, TRAF4, TRAF6, TRAT1, TRIB2, TRIB3, TRIM11, TRIM13, TRIM15, TRIM23, TRIM25, TRIM28, TRIM31, TRIM33, TRIM58, TRIM59, TRIP10, TRIP13, TRIT1, TROAP, TRPA1, TRPC3, TRPM6, TSBP1, TSC1, TSC2, TSG101, TSHZ1, TSPY1, TTC21A, TTF1, TTK, TTN, TUBA1C, TUBB, TUG1, TWF1, TWIST1, TYMS, U2AF1, UBA2, UBASH3B, UBE2I, UBE2S, UBE2V1, UBQLN1, UCHL1, UCHL5, UCK2, UCN2, UCN3, UFL1, UGT1A3, UGT2B17, UGT8, UHRF1, ULK1, USF2, USHBP1, USP10, USP14, USP18, USP22, USP25, USP4, USP8, UTP25, UTS2, UVRAG, VAMP2, VASH1, VAV1, VCAM1, VCP, VCX, VCX3A, VDAC1, VDR, VEGFA, VEGFC, VEGFD, VGF, VHL, VIM, VIPR1, VMA21, VMP1, VSIG1, VSIG4, VSIR, VTA1, VTI1A, VWF, WDCP, WDR3, WDR62, WDR77, WDTC1, WEE1, WHR1, WLS, WNK1, WNT1, WNT3A, WNT5B, WNT7A, WRN, WT1, WWC1, WWOX, WWP2, WWTR1, XAF1, XAGE1A, XAGE1B, XBP1, XDH, XIAP, XK, XPA, XPC, XRCC1, XRCC5, XRCC6, XXYLT1, YAP1, YBX1, YTHDF1, YWHAB, YWHAE, YWHAG, YWHAZ, YY1, ZBTB7A, ZCCHC10, ZCCHC8, ZEB1, ZEB2, ZFHX4, ZFP36, ZFPM2, ZG16, ZHX2, ZMIZ2, ZNF185, ZNF253, ZNF384, ZNF436, ZNF512, ZNF560, ZNF569, ZNF629, ZNF692, ZNF763, ZNRD2, ZYG11A

Column: medi-102-e33384-s003.xlsx-targets-drugbank
Genes (34): ABCA2, ABCB1, ABCG2, ALB, CYP2A6, CYP2B6, CYP2C18, CYP2C19, CYP2C8, CYP2C9, CYP3A4, CYP3A5, DPYD, FGFR1, FGFR2, FGFR3, FLT1, FLT3, FLT4, KDR, LCK, LYN, NR1I2, PDGFRA, PDGFRB, PDP1, SLC22A1, SRC, UCKL1, UGT1A1, UGT1A10, UGT1A7, UGT1A8, UNG

Column: medi-102-e33384-s003.xlsx-targets-OMIM
Genes (88): ABCA3, ABHD1, ABHD2, ABHD3, APOBEC3B, ARRDC3, ATAD3A, ATAD3B, ATAD3C, BAP1, BCL10, BEST1, BIRC5, BPIFA1, BRAF, CADM1, CCL18, CDCP1, CDK20, CHST14, CT83, DLEC1, DMBT1, DNAI7, DOK1, DOK2, DOK3, EGFR, EIF3M, ELANE, EPB41L3, EPCAM, ERBB2, FMO2, FOXA1, GPR107, HGF, HMOX1, HYAL2, ITGA9, KIF1B, KLF2, KRAS, MAP3K2, MAP3K8, MDK, MED19, MUC21, MVP, MYC, MYCL, NAPSA, NEURL3, NFKB1, NFS1, NKX2-1, PLCL1, PRKN, PRSS36, RAD9A, RASSF1, RB1, SAMD14, SCGB1A1, SEPHS1, SEPHS2, SFTPA1, SFTPA2, SFTPB, SFTPC, SFTPD, SGSM3, SLC38A9, SMARCA4, SMYD3, SNX5, STK11, STRN3, TLCD3A, TMEM123, TMX1, TP53, TSPYL5, TXNRD1, USP4, XAGE1B, XPC, ZNF692
